Gene lists read by software from the paper's tables and supplementary files (Rummagene). Names were converted to human gene symbols, whatever the organism studied; row order is not kept.

Genes (10): GNE, CD44, AQP1, BSG, MCAT, ERMAP, ID1, FLT3LG, CASP4, AR
Column: pone.0207819.s002.xlsx-data-state
Caption: Americans who presented for an initial KTx evaluation from 2012 to 2016 were studied (**S2 File**)  Deidentified data spreadsheet.(XLSX)  Click here for additional data file

Paper: PMC6249016
